Paper: PMC12011796
Gene lists read by software from the paper's tables and supplementary files (Rummagene). Names were converted to human gene symbols, whatever the organism studied; row order is not kept.

Column: Table1.docx-0-Gene
Genes (9): FAS, TNFRSF1A, PPP1R15A, TNFRSF1B, TNFRSF6B, TNFRSF10B, TNFSF10, GAPDH, DDIT3
